Paper: PMC9184501
Gene lists read by software from the paper's tables and supplementary files (Rummagene). Names were converted to human gene symbols, whatever the organism studied; row order is not kept.

Column: 41467_2022_31053_MOESM7_ESM.xlsx-fALFF-Gene; 41467_2022_31053_MOESM7_ESM.xlsx-ReHo-Gene; 41467_2022_31053_MOESM5_ESM.xlsx-DC_genes-Gene
Caption: z-to-r Fisher transformation from each analysis and combined with the Fisher’s method (Supplementary Data **4**)  Supplementary Data 4
Genes (414): MARCKS SCFD1 H3C4 TLK1 ZBTB21 SLC19A2 PRDM11 SSTR1 GABRQ NKAIN4 ARK2N SNCA MYO16 DKK1 TAF9B USP45 OXA1L FRAT1 MAGI3 PTGR3 SHD CNBD2 ZBTB34 C3orf18 NKX3-1 ARHGEF28 ACVR1C SNRK GPM6A DTX3 PPTC7 ACTR1B STRADA JDP2 ARPC5 ISOC1 BID CCDC90B RNF133 PCYT1B DENND2C STAMBPL1 AARS1 KLHL17 ZNF324 TTI1 TIGD5 TSC22D3 NPPC SLC25A37 USP12 CCR10 NCAM2 GPR161 KLF9 TBC1D8 TCAF2 IL15RA FAM156B ARHGAP39 FES GFER LRRC3 ACAN FHDC1 ADAM9 TNIP1 UPP1 WDR31 FMN1 GALNT10 VHL TINCR PCED1B ANK1 TICAM1 TUBA1A CARMIL3 NBDY SRPRA SACK1D ZBTB38 IRS1 PCDH15 DCPS NUP153 CARS1 TXN SLC25A25 CAMK2G NR3C1 MAFB ZNF597 ANKRD9 UBE3B TMEM200B ZNF626 ETNK2 PDGFRA CPLX3 PLPPR3 TUBB2A ANKRD50 MGST2 CDC42SE2 MAP4K2 ZKSCAN5 ABCF2 SLC39A10 ACTG1 CCDC136 PXYLP1 MSANTD3-TMEFF1 HINT3 FOXO3 TEX15 FAM43A RSPO3 RAP2B IER5 PELI3 HERPUD1 SEMA6D NTSR1 MSL2 CCDC40 SUPT16H SETD7 TMPPE DYDC2 JADE1 USF2 RNF111 CACNA1S NR3C2 NPY1R DPYSL3 TDP2 ZCCHC12 BEND6 SLC38A1 LUZP1 NRAS ZBTB43 PVALB CYB5R4 ARMC10 SCRT1 ZCCHC17 FNDC4 PROKR2 HSBP1 CCBE1 ZSWIM1 PGRMC1 ENOX1 CASK SUB1 STX12 SUMO3 LRRC7 ATP2C2 FAF1 STC2 FASTKD5 TPM3 GLT8D2 NCOA3 GRM8 NT5M CACNA1H TIGD3 RASAL1 PCDH20 CHCHD6 SLC25A5 KCNT1 ADAMTSL1 PKD1 GPR160 GLIPR1 RORA GREB1 TBCA DNAJC16 ERRFI1 KCNC3 UBXN10 TMOD1 TUBB2B WDR33 SCRT2 B3GNT2 BLTP3A ARG2 NEXN FBXO31 SQLE DENR CXADR ALDH1A3 DCAF1 TMEFF1 ETV6 CD274 KCNAB3 GNG10 FBXO42 IPO7 UBE2D2 ADCY9 TMEM109 SOX11 KCNK13 AMIGO2 TRAPPC6A GLCCI1 SCN7A PDGFC ESRRA VSTM2B SRXN1 SOX5 RGPD4 PRMT2 SLC38A2 NELFE ESS2 MEPE ZNF574 PLXDC1 WDR17 DSEL GOSR1 AFTPH MFHAS1 SCN9A DNAJC25-GNG10 TNNT1 COL5A1 TOX3 TMEFF2 ANKRD6 PPP4R4 AK7 STUM RCN3 NUDT11 ANKH STK11 STX5 FIBCD1 COG5 CPNE7 PRR29 RILPL1 PCDH10 MAPK15 DCP1A VAT1L CXXC4 RET JAK1 PI4K2B ATG16L1 SIX4 FARP1 ZNF740 C4orf33 TADA2B GRM3 GMFB ANKS6 BHMT SCN1B DEXI PHF8 ADAMTS19 STAC2 TMEM263 RAB37 WNT16 KCNH7 TMEM81 STS CPNE6 CDON ZNFX1 TRAF7 BAG5 STARD5 DUSP5 SMG9 HINFP ZC3H7B KCNJ11 LURAP1L RNF4 FILIP1 HDAC4 CPEB2 LRRC59 USP28 C9orf72 FBLN7 ZDHHC12 RSU1 USP14 RPA1 PANX2 PTGER3 PIK3R3 H3C1 UBAP1 SESN2 CERK PHKG2 TKFC PPL LRP1B TMSB10 INPP5A AFG1L LRMDA SLC4A8 JMJD6 L3MBTL4 TTC6 SEMA7A ZNF304 EPRS1 MIOS DCLRE1A PTPRA STK26 RFK ESRRG ZBTB16 XKR6 JARID2 ZYX ZDHHC5 MPP1 SLC35A4 MMD BRMS1L PIP4P2 CLEC16A TTC39B SPAG1 SKIDA1 CCDC112 GRIN3A PACRG NMNAT1 TERF1 BMP4 ZNF69 CRHR2 GNB4 KDM5C RAB40B PSENEN TRIM25 PLA2G12A ABT1 C6orf47 TLE2 LMO3 NPY SYT17 SMCR8 SLC71A1 NRBP1 MXD1 RNF168 RCN2 GABRA5 IFFO2 OSBPL6 ZNF805 C4orf50 KIRREL2 PDIK1L PIM1 PIK3CA MTCL1 MRGBP NR2F6 TENT4A IFNLR1 EMILIN3 PPP3R2 TRABD2A RIPOR2 ZNF398 VAMP1 SLC45A4 SCD5 AVPI1 CARD11 ARID5B TMEM132E SORL1 NPHS1 MRPL23 STK38L STAT4 ARPP19 ZNF641 DPYD PLAAT1 SLC39A14 C2orf42
